Gene lists read by software from the paper's tables and supplementary files (Rummagene). Names were converted to human gene symbols, whatever the organism studied; row order is not kept.

Genes (12): ASAH1, UBA7, PSEN1, DIO3, ALLC, ACKR2, JUP, CENPX, PSEN2, ERMAP, DIO2, MAB21L3
Column: S0924933821022239sup001.docx-0-Unnamed_1
Caption: click here to view supplementary material

Paper: PMC8376856
